Paper: PMC11830813
Source: Rummagene, which extracts columns of genes from supplementary tables. Genes are given as human symbols even where the study used another organism, and not in the table's order.

Column: DataSheet1.pdf-37-Gene
Genes (5): ACE2, BSG, PPIA, PPIB, PPID
